Paper: PMC10057638
Gene lists read by software from the paper's tables and supplementary files (Rummagene). Names were converted to human gene symbols, whatever the organism studied; row order is not kept.

Column: marinedrugs-21-00168.nxml--Receptors
Caption: obtained through molecular dynamics (MD) are shown in Figure 2. Additionally, RMSDs listed in **Table 3**  RMSDs of citrinin targets obtained from molecular dynamicscaspase-3caspase-7caspase-8caspase-9CB1CB2DR4EPCRFas ReceptorIGF1RmGluRsPGD2PPAR-γTGFBR2TLR4TLR9TNFR1
Genes (12): CASP3, CASP7, CASP8, CASP9, CNR1, CNR2, IGF1R, PROCR, TGFBR2, TLR4, TLR9, TNFRSF1A
